Paper: PMC6159702
Gene lists read by software from the paper's tables and supplementary files (Rummagene). Names were converted to human gene symbols, whatever the organism studied; row order is not kept.

Column: adr-2-adr180072.nxml--Gene_Expression
Caption: **Table 2**  Genes expressed in AD samples (left group) or PD samples (right group) from among those co-expressed (n = 10,124) that had both low variances (<150) in their respective sample populations and under-expression (disease/CTL < 0.67). These genes are potential target for therapy development (see text for details)Gene IDMACROD2MIR22HGPCSK1RAB27BC2orf80LOC399715NR4A2SV2BNRN1LINC00467NMNAT2TRIM36INSIG1RALYLPPFIA2PPP1R2PBX1SNCALOC101928307DYNC1I1SLC8A1GAP43
Genes (19): TRIM36 PPFIA2 PPP1R2 SV2B NMNAT2 MACROD2 PBX1 SLC8A1 GAP43 PCSK1 SNCA NAPB C2orf80 NR4A2 INSIG1 RAB27B DYNC1I1 RALYL NRN1

Column: adr-2-adr180072.nxml--Unnamed_4
Genes (18): MACROD2 GAP43 DYNC1I1 RAB27B PCSK1 PPP1R2 PPFIA2 PBX1 NRN1 INSIG1 SLC8A1 NR4A2 RALYL TRIM36 NMNAT2 C2orf80 SNCA SV2B
